Gene lists read by software from the paper's tables and supplementary files (Rummagene). Names were converted to human gene symbols, whatever the organism studied; row order is not kept.

Genes (7): CAPSL ERN1 GMNC IMPA2 IRS1 KRTAP4-6 LUZP2
Column: 12864_2015_Article_1620.nxml--Unnamed_1
Caption: We applied the OPTPDT to the AGP GWAS dataset. The **1**  The 10 most significant genes in the AGP analysis for autism identified by the OPTPDTGeneMACROD2-AS1CYMPCAPSLLINC00548IMPA2GMNCLUZP2KRTAP4-6ERN1IRS1

Paper: PMC4433014
